Source: Rummagene, which extracts columns of genes from supplementary tables. Genes are given as human symbols even where the study used another organism, and not in the table's order.

Genes (40): ABCA3, ALG9, ALOXE3, ATM, CDH23, CFB, CORIN, CUBN, DOCK6, ERCC6, EVC2, F13A1, F13B, FKTN, GP9, HK1, IDS, INVS, IVD, JAM2, LARS2, LOX, LYST, MMUT, MTRR, NUP214, PDGFB, PFKM, POU6F2, PRSS1, PTGS1, SDHA, STS, TBX1, TFR2, TMPRSS6, TRMU, TTN, VPS13B, WNK1
Column: Supplementary_material-Suppl.7-s7.xlsx-Supplementary_table_5-RefSeq_Genes_105_20201022_v2_NCBI

Genes (18): ATM, CDH23, CUBN, EVC2, F13A1, F13B, IDS, LYST, MMUT, MTRR, PRSS1, STS, TBX1, TFR2, TMPRSS6, TRMU, TTN, VPS13B
Column: Supplementary_material-Suppl.7-s7.xlsx-Supplementary_table_5-ClinGen_Gene_Dosage_Sensitivity_2021-10-05_NCBI

Genes (8): ABCA3, ALG9, FKTN, GP9, IDS, MTRR, SDHA, VPS13B
Column: Supplementary_material-Suppl.7-s7.xlsx-Supplementary_table_5-Unnamed_113

Genes (39): ABCA3, ALG9, ALOXE3, ATM, CDH23, CORIN, CUBN, DOCK6, ERCC6, EVC2, F13A1, F13B, FKTN, GP9, HK1, IDS, INVS, IVD, JAM2, LARS2, LOX, LYST, MMUT, MTRR, NUP214, PDGFB, PFKM, PIEZO1, POU6F2, PRSS1, SDHA, STS, TBX1, TFR2, TMPRSS6, TRMU, TTN, VPS13B, WNK1
Column: Supplementary_material-Suppl.7-s7.xlsx-Supplementary_table_5-Unnamed_127

Paper: PMC12503781
